Source: Rummagene, which extracts columns of genes from supplementary tables. Genes are given as human symbols even where the study used another organism, and not in the table's order.

Genes (1809): ABAT, ABCA8, ABCB1, ABCB4, ABCB5, ABCC2, ABCC3, ABCC6, ABCC8, ABCD1, ABI3BP, ABL2, ABLIM1, ABO, ACADL, ACE2, ACKR5, ACOT7, ACOX2, ACP3, ACP5, ACRV1, ACSBG1, ACSM1, ACSM3, ACSM5, ACSS3, ACTR3C, ADAM11, ADAM12, ADAM23, ADAMDEC1, ADAMTS14, ADAMTS8, ADAMTSL3, ADCY1, ADCY5, ADGRB3, ADGRD1, ADGRF1, ADGRG1, ADGRV1, ADH1B, ADH1C, ADH6, ADIRF, ADRA1A, ADRB1, AEBP1, AEN, AGR2, AGTR1, AIM2, AK7, AKR1B10, AKR1C1, AKR1C2, AKR1C3, AKR7A3, ALB, ALDH1A2, ALDH1L1, ALDH2, ALDH3A1, ALDOB, ALK, ALKAL2, ALS2CL, ALX1, AMBP, AMN, ANGPT4, ANGPTL1, ANK3, ANKEF1, ANKLE1, ANKRD13B, ANKRD18A, ANKRD34A, ANKRD7, ANLN, ANO4, ANO5, ANXA3, ANXA5, ANXA8L1, AOC1, AOC3, AOX1, AP1M2, AP1S2, AP3M2, APBA2, APC2, APOA1, APOB, APOBEC3B, APOC1, APOC2, APOD, APOE, AQP3, AQP4, AQP5, AQP7, AR, AREG, ARHGAP11A, ARHGAP11B, ARHGAP39, ARHGAP44, ARHGAP6, ARHGAP8, ARHGEF16, ARHGEF35, ARHGEF38, ARHGEF39, ARK2C, ARMC9, ARNT2, ARPC1B, ARSI, ART3, ART4, ASAP1, ASB9, ASF1B, ASPG, ASPHD1, ASPM, ASPNAT, ASS1, ASTN1, ASXL3, ATAD3A, ATAD3C, ATF3, ATP10A, ATP10B, ATP13A4, ATP1A2, ATP1B1, ATP2C2, ATP8A2, ATP8B1, ATP8B2, AUNIP, AURKA, AURKB, B3GALT1, B3GALT5, B3GNT3, B4GALNT4, BAALC, BAAT, BACE2, BAIAP2L2, BAMBI, BANK1, BARX2, BBC3, BBOX1, BCAM, BCAN, BCAS1, BCHE, BCL2A1, BCL2L10, BCL2L15, BCO1, BDKRB2, BEST1, BEX1, BEX5, BHMT2, BICDL2, BIRC5, BIRC7, BLM, BMP2, BMP5, BMP8B, BNIPL, BOP1, BRCA1, BRCA2, BRINP1, BRIP1, BRSK1, BRSK2, BSPRY, BTC, BTG2, BTN2A2, BUB1, BUB1B, BYSL, C1QL1, C1QL4, C1QTNF6, C1QTNF7, C2CD4A, C2CD4B, C4BPB, C6, C7, CA12, CA14, CA2, CA3, CA4, CABLES1, CACNA2D2, CACNA2D3, CACNB2, CACNG4, CAD, CADM2, CADPS, CALU, CAMK2N2, CAMSAP3, CAPN3, CAPN6, CAPN8, CAPN9, CARD14, CASKIN1, CASQ2, CASZ1, CATSPERT, CAVIN2, CBR3, CBX2, CBX4, CBX8, CCBE1, CCDC154, CCDC158, CCDC178, CCDC68, CCDC78, CCDC85A, CCL14, CCL18, CCNA2, CCNB1, CCNB2, CCNE1, CCNE2, CCNF, CCSAP, CCSER1, CD24, CD276, CD300LG, CD320, CD44, CD63, CD70, CDC20, CDC25A, CDC25B, CDC25C, CDC45, CDC50B, CDC6, CDC7, CDCA2, CDCA3, CDCA4, CDCA5, CDCA7, CDCA8, CDH15, CDH19, CDH22, CDHR5, CDK1, CDK2, CDK5, CDK5R1, CDKN2A, CDKN3, CDO1, CDS1, CDT1, CELSR3, CEMIP, CENPA, CENPE, CENPF, CENPI, CENPK, CENPL, CENPM, CENPN, CENPU, CEP131, CEP170, CEP295NL, CEP55, CERS1, CES1, CES3, CES4A, CFAP221, CFAP46, CFAP91, CFB, CFD, CFTR, CGN, CGNL1, CGREF1, CHAF1A, CHAF1B, CHCHD6, CHDH, CHL1, CHMP4C, CHRDL1, CHRNA1, CHRNA5, CHRNB2, CHST10, CHST11, CHST6, CHSY3, CHTF18, CILP2, CIMAP3, CIP2A, CIT, CITED1, CKAP2L, CKMT2, CKS2, CLCN7, CLCNKA, CLCNKB, CLDN10, CLDN16, CLDN2, CLDN3, CLDN4, CLDN5, CLDN7, CLEC11A, CLEC3B, CLIC5, CLIC6, CLSPN, CLSTN2, CLU, CLXN, CMBL, CMTM3, CMYA5, CNGA1, CNIH2, CNIH3, CNKSR1, CNN1, CNP, CNTFR, CNTN3, CNTNAP2, COBL, COL11A1, COL11A2, COL17A1, COL19A1, COL1A1, COL22A1, COL28A1, COL2A1, COL4A3, COL4A4, COL4A5, COL4A6, COL5A3, COL9A3, COLGALT2, CORO2B, CP, CPA2, CPA3, CPAMD8, CPE, CPEB1, CPED1, CPNE4, CRACD, CRACR2B, CRB3, CRHBP, CRIM1, CRIPTO, CRYM, CSDC2, CSPG4, CSPG5, CSRNP3, CTAGE4, CTAGE8, CTHRC1, CTLA4, CTNNA2, CTNNA3, CTNND2, CTSE, CTSK, CTXND1, CXADR, CXCL13, CXCL14, CXCL2, CXCL6, CXCL9, CYP17A1, CYP2B6, CYP2C8, CYP3A5, CYP4B1, CYP4F11, CYP4F12, CYP4F3, CYP4X1, CYP8B1, CYS1, CYTH3, CYTL1, DAAM2, DACH1, DACT2, DBF4B, DBNDD1, DCHS2, DCN, DCSTAMP, DCT, DDAH1, DDIAS, DDX39A, DEFB1, DEGS2, DEPDC1, DEPDC1B, DES, DGKI, DIAPH3, DIO1, DIO3, DIPK1C, DIRAS1, DIRAS2, DIRAS3, DISC1, DLG2, DLGAP2, DLGAP5, DLL3, DLX1, DLX5, DLX6, DMBT1, DMGDH, DMRTC1B, DNAH5, DNAI3, DNALI1, DNASE1L3, DNASE2B, DNMT1, DOCK10, DOK6, DOK7, DONSON, DPF1, DPP4, DPP6, DPT, DPYSL4, DRC11, DRD1, DSC2, DSCAML1, DSCC1, DSG2, DSP, DTL, DUOX1, DUOX2, DUOXA1, DUSP1, DUSP26, DUSP4, DYNLRB2, E2F1, E2F2, E2F3, E2F7, E2F8, ECHDC2, ECM1, ECM2, EDAR, EDN1, EDN2, EDN3, EDNRB, EFEMP1, EFHC2, EFR3B, EGFL8, EGFR, EHF, EIF4EBP1, ELAPOR1, ELF3, ELMO3, ELN, ELOVL2, EME1, EMP3, EN2, ENO2, ENPP3, ENPP4, ENPP5, ENPP6, ENTPD2, ENTPD3, ENTPD8, ENTREP2, EOMES, EPB41L4A, EPB41L4B, EPCAM, EPHA1, EPHA10, EPHA5, EPHA7, EPHX2, EPN3, EPPK1, EPS8L2, ERBB3, ERBB4, ERCC6L, ERICH3, ERICH5, ERLN, ESCO2, ESPL1, ESR1, ESRP2, ESRRG, ETV1, ETV4, ETV5, EVA1A, EVPL, EXO1, EXOSC4, EXPH5, EXTL1, EYA2, EZH2, F10, F2RL1, F3, FA2H, FAAH, FAAH2, FABP4, FAM107A, FAM110C, FAM111B, FAM133A, FAM13C, FAM153A, FAM167B, FAM171A1, FAM178B, FAM180B, FAM222A, FAM3B, FAM3D, FAM47E, FAM78A, FAM78B, FANCA, FANCB, FANCD2, FANCI, FAP, FARP2, FAT3, FAT4, FBLL1, FBN3, FBP1, FBXO41, FBXO43, FCER1A, FCGBP, FCGR2A, FCGR2C, FCRLA, FCRLB, FEN1, FERMT1, FGD1, FGF10, FGF14, FGF9, FGFR2, FGFR3, FHIP1A, FHL1, FHL5, FIBIN, FILIP1, FKBP10, FKBP11, FLG, FLRT3, FMN1, FMO2, FMO5, FNDC5, FOLR1, FOSB, FOXA1, FOXA3, FOXD1, FOXD2, FOXD3, FOXF1, FOXJ1, FOXM1, FOXP2, FOXQ1, FOXRED2, FRK, FRMD5, FSCN1, FSD1, FUT3, FXYD2, FXYD5, FXYD7, FZD9, G0S2, GABRD, GABRE, GADD45G, GAL3ST4, GALNT13, GALNT15, GALNT17, GAPDH, GAREM2, GAS2L3, GAS7, GCNT3, GCNT4, GCOM1, GDA, GDF1, GDF11, GDF15, GDF7, GDNF, GDPD5, GFRA1, GGT6, GHR, GINS1, GINS2, GINS4, GIPC2, GJA3, GJB1, GJB3, GJC1, GJC3, GLI3, GLIS3, GLMP, GLP2R, GLRB, GLS2, GLUD2, GLYATL1, GMPR, GNA14, GNG2, GNG4, GOLGA7B, GOLT1A, GPC2, GPC3, GPD1, GPIHBP1, GPM6A, GPM6B, GPNMB, GPR137B, GPR143, GPR153, GPR158, GPR160, GPR161, GPR19, GPR3, GPR37, GPR39, GPR84, GPR85, GPRC5C, GPRIN1, GPSM1, GPSM3, GPT, GPX2, GPX3, GRAMD1C, GRAMD2A, GRB14, GRB7, GREB1, GREM2, GRHL2, GRIA1, GRIK5, GRIN2D, GSTA1, GSTM5, GSTO2, GTSE1, GYG2, GYPC, H2AC25, H2AZ1, H2BC26, HABP2, HAGHL, HAPLN3, HAS2, HASPIN, HBA1, HBA2, HBB, HCN1, HCN2, HDC, HES6, HEY1, HGD, HHIP, HID1, HIF3A, HJURP, HLF, HMCN1, HMCN2, HMG20B, HMGA1, HMGA2, HMMR, HNF4G, HOOK1, HOPX, HOXA1, HOXA11, HOXA13, HOXB7, HOXC10, HOXC4, HOXC6, HOXC8, HOXC9, HOXD4, HP, HPD, HPDL, HPN, HPS4, HR, HRH2, HRK, HRNR, HSD11B2, HSD17B2, HSD17B6, HSF4, HSPA6, HSPB6, HSPB7, HYAL1, ICAM1, ID1, IFFO1, IFI16, IGF2BP1, IGF2BP2, IGF2BP3, IGFALS, IGSF1, IGSF10, IGSF11, IGSF3, IGSF8, IGSF9, IHH, IL12RB2, IL1RAP, IL20RA, IL22RA1, IL33R, IL36R, IL4I1, ILDR1, IMPDH1, INCENP, INMT, INPP5F, INPP5J, IQCN, IQGAP3, IRAG1, IRF4, IRF6, IRX2, IRX6, ISYNA1, ITGA10, ITGA8, ITGB6, ITIH2, ITLN1, ITPKB, JARID2, JPH2, KANK4, KBTBD12, KCNAB2, KCNB1, KCND3, KCNH1, KCNJ1, KCNJ10, KCNJ11, KCNJ13, KCNJ15, KCNJ16, KCNJ3, KCNK1, KCNK2, KCNK3, KCNMB2, KCNN4, KCNQ1, KCNQ5, KCNT2, KCTD14, KCTD15, KDELR3, KDF1, KIAA1217, KIAA1549L, KIAA1755, KIF11, KIF12, KIF14, KIF15, KIF18A, KIF18B, KIF20A, KIF23, KIF26B, KIF2C, KIF3C, KIF4A, KIF6, KIFC1, KIRREL1, KITLG, KL, KLB, KLF14, KLF5, KLHDC9, KLHL38, KLK10, KLRG2, KNDC1, KNL1, KNTC1, KPNA2, KREMEN2, KRT15, KRT18, KRT19, KRT222, KRT23, KRT7, KRT8, KRTCAP3, KSR2, KY, L1CAM, LAD1, LAMA1, LAMA3, LAMC2, LARGE2, LBX2, LCN12, LCN2, LCN6, LCTL, LDHD, LDLRAD3, LEF1, LEFTY2, LEPR, LGALS1, LGALS4, LGI3, LGR5, LGR6, LHFPL1, LHFPL2, LHX2, LIFR, LIG1, LIMCH1, LIMD2, LIMK1, LIN7A, LINGO1, LINGO4, LIPC, LIPG, LIPH, LLGL2, LMNB1, LMNB2, LMO3, LMO7, LMOD1, LNX1, LOXL3, LRATD1, LRG1, LRGUK, LRIG1, LRP1B, LRP8, LRRC15, LRRC19, LRRC39, LRRIQ1, LRRN1, LRRN2, LRRN4CL, LSAMP, LSR, LTF, LUZP2, LY6E, LYPD1, LYPD6B, LYST, LYVE1, LZTS1, MAB21L3, MACC1, MAD1L1, MAD2L1, MAD2L2, MAGI1, MAL2, MALL, MALRD1, MAMDC2, MAMLD1, MAN1A1, MAOA, MAOB, MAP3K12, MAP3K21, MAP6, MAP7, MAPK10, MAPK8IP2, MARCKSL1, MARVELD2, MARVELD3, MASP1, MAST1, MATN1, MB, MBP, MC1R, MCAM, MCHR1, MCM10, MCM2, MCM4, MCM5, MCM7, MCOLN2, MCOLN3, MDGA2, MECOM, MEGF10, MELK, MELTF, METRN, METTL24, MEX3A, MFAP2, MFAP4, MFGE8, MFSD12, MFSD6L, MGAM, MGAT5B, MGST1, MIA, MICAL1, MICOS10-NBL1, MINAR1, MISP, MITF, MKI67, MKRN2OS, MKX, MLANA, MLPH, MLXIPL, MMP1, MMP11, MMP14, MMP16, MMP17, MMP24, MMP28, MMP7, MMP9, MMRN1, MND1, MOK, MPP4, MPP7, MPV17L, MPZ, MPZL2, MREG, MS4A2, MSC, MSLN, MT1G, MT1H, MT1M, MTFR2, MTHFD1L, MUC1, MUC13, MUC20, MUC3A, MUC4, MUC6, MUSTN1, MXD3, MYBL2, MYEF2, MYEOV, MYH11, MYL3, MYLK, MYO10, MYO5A, MYO5B, MYO5C, MYO9B, MYOC, MYOCD, MYRIP, MYZAP, NANOS1, NAP1L2, NAPSA, NAT14, NAV3, NCAPG, NCAPG2, NCAPH, NCMAP, NDC80, NDE1, NDNF, NEBL, NECTIN4, NEIL3, NEK2, NES, NEXMIF, NEXN, NFKBIE, NGEF, NIPAL1, NKAIN1, NKAIN4, NKX3-2, NLGN1, NME1, NME2, NMNAT3, NOS1, NOSTRIN, NOVA1, NPC1L1, NPNT, NPR3, NPY1R, NR3C2, NRG1, NRG3, NRIP3, NRK, NRP2, NRROS, NRXN1, NSG1, NSUN7, NT5DC3, NTF3, NTN1, NTN4, NTRK2, NTRK3, NUDT1, NUF2, NUP62CL, NUSAP1, NWD1, NXNL2, NXPH4, OCIAD2, OCLN, ODAD2, OGN, OIP5, OLFM4, OLIG1, OMD, OPRD1, OR2A7, ORC1, ORC6, OSR1, OTX1, OVOL1, OXGR1, P2RX6, P2RX7, P2RY2, P3H1, PABPC1L, PACC1, PACRG, PAFAH1B3, PAG1, PALM3, PALMD, PAMR1, PAPPA, PAPPA2, PAQR4, PARM1, PARVB, PATJ, PBK, PBLD, PBX1, PCDH20, PCDH7, PCDHA12, PCDHGC3, PCK1, PCLAF, PCP4L1, PCSK1, PCSK5, PDE10A, PDE1A, PDE1C, PDK4, PDXP, PDZK1, PDZK1IP1, PDZRN4, PEBP4, PEG3, PFKFB4, PGF, PGM5, PGR, PHACTR1, PHF19, PHLDA1, PHLDA2, PHLDA3, PHYHD1, PI15, PI16, PID1, PIF1, PIGR, PIK3CD, PIMREG, PIP5K1B, PIR, PITPNM3, PKHD1L1, PKMYT1, PKNOX2, PKP2, PKP3, PLA1A, PLA2G2D, PLA2G4F, PLA2R1, PLAAT2, PLCXD2, PLCXD3, PLEKHA4, PLEKHA6, PLEKHA7, PLEKHG4, PLEKHG6, PLEKHH1, PLEKHO2, PLG, PLIN1, PLIN4, PLIN5, PLK1, PLK4, PLN, PLOD1, PLOD3, PLP1, PLPP3, PLS1, PLTP, PLXNA1, PLXNB3, PLXNC1, PMEL, PNMT, PNPLA3, POC1A, PODXL2, POF1B, POLQ, POLR3G, PON3, POPDC3, POSTN, POU2AF3, POU2F3, POU3F1, PPARG, PPEF1, PPFIA4, PPL, PPP1R14A, PPP1R18, PPP1R1A, PPP1R1B, PPT2, PRAME, PRC1, PRDM16, PRDM6, PRELID3A, PREX2, PRKAA2, PRLR, PROM1, PROM2, PRR11, PRR15, PRR15L, PRR19, PRR7, PRRG2, PRRG4, PRSS16, PRSS22, PRSS8, PSMC3IP, PSRC1, PTCHD1, PTCRA, PTGER3, PTGFR, PTGS2, PTH1R, PTN, PTPRD, PTPRH, PTPRN2, PTPRT, PTPRZ1, PTTG1, PWWP3B, PYCR1, PYGM, QPCT, QPCTL, QPRT, RAB25, RAB27B, RAB38, RAC3, RACGAP1, RAD51, RAD51AP1, RAD54L, RAI2, RANBP3L, RASA3, RASD1, RASEF, RASL11A, RASSF10, RASSF6, RASSF9, RBM24, RBM47, RBP4, RCC2, RDM1, RECQL4, REEP1, RELL2, RELN, RELT, RENBP, RERG, RERGL, RFPL2, RGN, RGS20, RGS6, RGS7BP, RHEBL1, RHOD, RHOU, RHOV, RIC3, RIMBP2, RMI2, RNASEH2A, RND1, RNF128, RNF144A, RNF152, RNF157, RNF180, RNF182, RNF183, RNF212, RNFT2, ROPN1B, RORC, RPH3AL, RPL39L, RPP25, RPRM, RPS10-NUDT3, RPS6KA6, RRAD, RRM2, RSPH1, RSPO1, RSPO3, RUMY1, RUMY2, RUMY3, RUMY4, RUNX3, RXRG, S100A1, S100A14, S100B, S100P, S1PR2, SAA1, SAA2, SACK1B, SACK1D, SACK1E, SACK1F, SALL4, SAMD12, SAP25, SAPCD2, SBSPON, SCAND3, SCARA3, SCARA5, SCARB1, SCARF2, SCD, SCG2, SCGB3A1, SCN2B, SCN3A, SCN3B, SCN7A, SCNN1A, SCNN1B, SCUBE1, SDC3, SDCBP, SDR16C5, SDR42E1, SEC14L6, SELENOP, SELP, SEMA3E, SEMA7A, SERPINA1, SERPINE2, SERPINF2, SERPINH1, SFN, SFTPD, SGCD, SGCG, SGK2, SGMS2, SGO1, SGPP2, SGSM1, SH2D2A, SH2D3A, SH2D5, SH3BGRL2, SH3BP1, SH3RF2, SH3TC2, SHANK2, SHC4, SHCBP1, SHH, SHISA3, SHISA6, SHISA9, SHOX2, SHROOM3, SIRPA, SKA1, SKA3, SLAMF9, SLC12A5, SLC14A1, SLC14A2, SLC15A1, SLC15A2, SLC16A11, SLC16A12, SLC16A9, SLC18A2, SLC1A1, SLC1A2, SLC1A4, SLC1A7, SLC22A3, SLC23A1, SLC24A3, SLC24A4, SLC26A7, SLC26A9, SLC27A2, SLC27A6, SLC2A12, SLC2A4, SLC34A2, SLC35B2, SLC35B4, SLC35F1, SLC38A3, SLC38A4, SLC39A5, SLC3A1, SLC40A1, SLC43A3, SLC44A4, SLC45A2, SLC4A4, SLC51B, SLC52A2, SLC5A1, SLC60A1, SLC6A13, SLC6A15, SLC6A17, SLC6A20, SLC6A4, SLC6A8, SLC7A1, SLC7A5, SLC7A9, SLC9A2, SLCO4C1, SLIT3, SLITRK2, SLITRK4, SLPI, SMAD9, SMC1B, SMIM22, SMIM24, SMIM5, SMOC1, SMOX, SMPDL3B, SMTNL2, SNCA, SNCAIP, SNX10, SNX32, SNX8, SORBS2, SORCS1, SOSTDC1, SOWAHA, SOWAHB, SOX10, SOX12, SOX2, SOX5, SOX8, SPAG5, SPATA18, SPC24, SPC25, SPDEF, SPHK1, SPINK1, SPINT1, SPINT2, SPOCD1, SPP1, SPRY4, SPTA1, SPTLC3, SPTSSB, SPX, SRGAP2, SRL, SRM, SRPX, SSTR1, ST14, ST3GAL4, ST3GAL5, ST3GAL6, ST6GAL2, ST6GALNAC1, ST6GALNAC2, ST8SIA1, STAC, STAG3, STEAP1B, STEAP2, STIL, STK10, STK32A, STK32B, STK33, STMN1, STON2, STRA6, STRIP2, STX19, STXBP1, STYK1, SULT1A2, SULT1B1, SULT1C4, SULT2B1, SUSD4, SVEP1, SYBU, SYCE2, SYDE1, SYN2, SYN3, SYNE4, SYNGR1, SYNPO2, SYT1, SYT13, SYT14, SYT5, SYT6, SYT7, SYT8, SYTL4, TACC2, TACC3, TACR1, TACSTD2, TAF7L, TAFA3, TAT, TBC1D16, TBC1D7, TBX18, TBX2, TC2N, TCEA3, TCEAL2, TCEAL7, TCF19, TCF21, TCN1, TEK, TENM2, TEX15, TFAP2A, TFAP2E, TFCP2L1, TFF3, TFPI, THRB, THRSP, THSD4, THSD7B, TICRR, TIMM50, TIMP1, TIMP2, TIMP4, TJP3, TK1, TKTL1, TLCD4, TLL1, TM4SF19, TMC4, TMC5, TMCC2, TMEM100, TMEM121, TMEM125, TMEM130, TMEM132C, TMEM139, TMEM145, TMEM158, TMEM178A, TMEM184A, TMEM201, TMEM229B, TMEM25, TMEM272, TMEM35A, TMEM37, TMEM45B, TMEM47, TMPRSS2, TMPRSS3, TMPRSS4, TMPRSS5, TMT1A, TNC, TNFRSF14, TNFRSF19, TNFRSF9, TNFSF10, TNFSF9, TNNC1, TNNI1, TNNT1, TNNT2, TNS4, TNXB, TONSL, TOP2A, TOX3, TP53TG3D, TPBGL, TPSAB1, TPSB2, TPX2, TRABD2B, TRAIP, TREH, TRHDE, TRIB2, TRIB3, TRIM29, TRIM31, TRIM46, TRIM55, TRIM63, TRIM67, TRIM9, TRIP13, TROAP, TRPM1, TRPM2, TRPM8, TRPV2, TRPV6, TSLP, TSPAN1, TSPAN10, TSPAN12, TSPAN2, TSPAN8, TSTD1, TTC22, TTC36, TTC9, TTK, TTLL4, TTYH1, TTYH2, TTYH3, TUBB, TUBB2A, TUBB2B, TUBB3, TUBB4A, TWIST1, TYMS, TYRO3, TYRP1, UAP1L1, UBE2C, UBE2S, UBE2T, UCN2, UHRF1, UNC80, UPK3B, UPP1, USP43, USP44, VARS1, VAT1, VAX2, VGF, VIL1, VIM, VIP, VIPR1, VIPR2, VSIG2, VSNL1, VTCN1, VWA2, VWA3B, VWA7, VWDE, WARS1, WDHD1, WDR46, WDR62, WDR72, WDR76, WFDC2, WHRN, WNT11, WNT7B, WSCD2, WWC1, XDH, XIRP1, XK, XPNPEP2, XRCC2, ZBTB16, ZBTB7C, ZC3H12B, ZDHHC15, ZFP36, ZNF280B, ZNF385B, ZNF676, ZNF695, ZNF697, ZNF711, ZNF727, ZNF750, ZWINT
Column: aging-14-203895-s004.xlsx-Sheet1-Supplementary_Table_3_The_DEGs_list_of_melanoma_from_the_TCGA_dataset
Caption: Compared with the control, a total of 2152 DEGs (**Supplementary Table 3**)

Paper: PMC8876895
